Gene lists read by software from the paper's tables and supplementary files (Rummagene). Names were converted to human gene symbols, whatever the organism studied; row order is not kept.

Genes (31): GAL3ST4, B3GNT5, GAL3ST2, CERS5, UGCG, CERS3, GBA1, SPTLC1, SGPL1, SGPP2, ASAH1, GBA2, SMPD4, SMPD2, B4GALT6, SGPP1, CERS6, CERS1, GAL3ST1, GALC, SPHK2, CERS4, SPHK1, UGT8, ACER3, CERK, SMPD3, SPTLC2, SMPD1, CERS2, CERT1
Column: main.nxml--Gene
Caption: ASAH1RACER3B3GNT5B4GALT6CERKCERS1CERS2CERS3CERS4CERS5CERS6CERT1GAL3ST1GAL3ST2GAL3ST4GALCGBAGBA2SGPL1SGPP1SGPP2SMPD1SMPD2SMPD3SMPD4SPHK1SPHK2SPTLC1SPTLC2UGCGUGT8

Paper: PMC8047482
